Paper: PMC12794375
Source: Rummagene, which extracts columns of genes from supplementary tables. Genes are given as human symbols even where the study used another organism, and not in the table's order.

Column: bcj-482-19-BCJ20253299.nxml-Table_1-Alternative_name
Genes (5): CTLA4, HAVCR2, LAG3, PDCD1, VSIR

Column: bcj-482-19-BCJ20253299.nxml-Table_3-Receptor_ligand
Genes (23): ARIH1, CD274, CD86, COPS5, CTLA4, FBXO22, FBXO38, FBXW7, KLHL22, MARCHF8, OTUB1, OTUB2, OTULIN, RNF125, STUB1, SYVN1, TRIM21, USP21, USP22, USP5, USP7, USP8, USP9X
